Paper: PMC3567019
Source: Rummagene, which extracts columns of genes from supplementary tables. Genes are given as human symbols even where the study used another organism, and not in the table's order.

Column: pone.0056001.s007.xls-Table_S6-Unnamed_8
Caption: **Table S4**  SNP outliers and candidate genes under selection identified by BAYESCAN in the contrast of belted pigs vs. non-belted pigs. (XLS)  Click here for additional data file
Genes (5): CFAP43, DNAJC7, EDNRB, GPC5, PPP1R3G

Column: pone.0056001.s006.xls-Table_S6-Unnamed_8
Caption: **Table S3**  SNP outliers and candidate genes under selection identified by BAYESCAN in the contrast of plateau (Tibetan) pigs vs. non-plateau pigs. (XLS)  Click here for additional data file
Genes (9): ADAMTS12, ARHGAP15, MRS2, NOS1, PCDH15, SIM1, SLC25A27, TMEM132D, TMEM132E

Column: pone.0056001.s006.xls-Table_S6-Unnamed_14
Caption: **Table S3**  SNP outliers and candidate genes under selection identified by BAYESCAN in the contrast of plateau (Tibetan) pigs vs. non-plateau pigs. (XLS)  Click here for additional data file
Genes (9): C8orf48, CFAP58, FBXL4, MAP3K7, SNX18, SPHKAP, SPRY2, TMEM220, ZWINT

Column: pone.0056001.s006.xls-Table_S6-Unnamed_15
Caption: **Table S3**  SNP outliers and candidate genes under selection identified by BAYESCAN in the contrast of plateau (Tibetan) pigs vs. non-plateau pigs. (XLS)  Click here for additional data file
Genes (8): EPHA7, ESM1, FAXC, PID1, PIRT, SGCZ, SLITRK1, SORCS3
